Source: Rummagene, which extracts columns of genes from supplementary tables. Genes are given as human symbols even where the study used another organism, and not in the table's order.

Genes (18): ALKBH5, FTO, HNRNPA2B1, HNRNPC, IGF2BP1, IGF2BP2, IGF2BP3, METTL14, METTL16, METTL3, RBMX, VIRMA, WTAP, YTHDC1, YTHDF1, YTHDF2, YTHDF3, ZCCHC4
Column: 13167_2021_259_MOESM3_ESM.xlsx-cor_m6a2lnc-Supplementary_Table_2_The_correlation_analysis_of_m6A_regulators_and_lncRNAs_in_TCGA; 13167_2021_259_MOESM2_ESM.xlsx-cor_m6a2mir-Supplementary_Table_1_The_correlation_analysis_of_m6A_regulators_and_miRNAs_in_TCGA
Caption: 1306 miRNAs that satisfied the filtering criteria. Figure 1b and 1c depict the top **2**  (XLSX 3816 kb)

Genes (1043): AADAC, ABCA10, ABCA12, ABCA5, ABCA6, ABCA9, ABCC3, ABLIM2, ACER2, ACOXL, ACP7, ACRBP, ACSBG1, ACSM3, ACSM6, ACTC1, ACTG2, ACTN1, ADAM19, ADAMDEC1, ADAMTS12, ADAMTS15, ADAMTS2, ADAMTSL4, ADCY7, ADH1C, ADH6, ADHFE1, ADORA1, ADRB1, AGAP4, AHNAK2, AIF1, AIFM3, ALDH1L2, ALOX5, ALOX5AP, AMACR, AMT, AMTN, AMY2B, ANKK1, ANKRD1, ANKRD29, ANPEP, ANXA1, ANXA10, ANXA2, ANXA3, AOAH, AOC2, APCDD1L, APOA2, APOBEC3A, APOE, AQP7, AQP9, AREG, ARFGEF3, ARHGAP22, ARHGAP6, ARL14, ARSI, ARSJ, ASB16, ASPG, ATF7-NPFF, ATF7IP2, ATOH8, ATP10A, ATP1A4, ATP2A1, ATP2C2, AVIL, AXL, AZGP1, B3GALT5, BAG2, BARX2, BATF2, BATF3, BCAS1, BCAT1, BCHE, BGLAP, BHMT, BICDL2, BMAL2, BNC1, BNIPL, BOC, BPIFB1, BTBD16, BTNL9, C19orf18, C1QA, C1QB, C1QC, C1R, C2orf72, C3AR1, C4A, C4B, C5orf46, C5orf63, C8orf88, CA4, CACNA1D, CACNA1I, CACNA2D1, CALB1, CALB2, CALD1, CALHM5, CALHM6, CALML5, CAPN8, CAPN9, CASP14, CASQ1, CASQ2, CATSPER2, CATSPERB, CAV1, CAV2, CAVIN1, CAVIN3, CCDC17, CCDC183, CCDC188, CCDC198, CCDC60, CCDC80, CCL13, CCL15, CCL18, CCL20, CCL23, CCL24, CCL26, CCL3, CCL3L3, CCL4, CCL4L2, CCL5, CCL7, CCL8, CCN4, CCN5, CCNA1, CCNL2, CCR2, CCR5, CCSER1, CD109, CD14, CD163, CD1A, CD209, CD248, CD274, CD300C, CD300E, CD300LF, CD38, CD44, CD70, CD86, CD8A, CD8B, CDA, CDH2, CDH23, CDH26, CDH3, CDK3, CDK6, CEACAM19, CEACAM4, CECR2, CES1, CFAP251, CFAP44, CGB5, CHAD, CHI3L1, CHI3L2, CHP2, CHRD, CHRDL2, CHST11, CHST15, CHSY3, CILP, CLEC4A, CLEC4E, CLEC4G, CLEC5A, CLIC4, CLMP, CMKLR1, CMKLR2, CMYA5, CNFN, CNN1, CNTD1, CNTN1, COL10A1, COL11A1, COL17A1, COL23A1, COL5A1, COL5A2, COL5A3, COL6A1, COL6A2, COL6A3, COL8A2, COLEC12, COLQ, COMP, CORO6, CPA4, CPAMD8, CPED1, CPT1B, CPXM1, CRACR2B, CRISP3, CRTAC1, CRYGS, CSAD, CSDC2, CSF1, CSF1R, CSF2, CSF3, CSPG4, CTHRC1, CTSC, CTSE, CTSV, CUZD1, CXCL1, CXCL10, CXCL11, CXCL5, CXCL6, CXCL9, CXCR2, CYBB, CYP2C18, CYP2C8, CYP2C9, CYP2D6, CYP2J2, CYP3A5, CYP4B1, CYP4F12, CYP4F8, DAB1, DCBLD2, DDX47, DEFB126, DEGS2, DES, DHRS2, DHRS9, DIRAS2, DKK4, DNAH1, DNAJB13, DNAJB5, DNASE1L2, DOK2, DPEP1, DPP4, DPT, DPYD, DRD1, DSC2, DSC3, DSE, DSG1, DSG3, DSP, DUSP2, DUSP7, EBLN2, ECM1, EFCAB13, EFEMP1, EGFL8, EGFR, EHD2, EIF5A2, ELF5, ELOVL4, EML6, EMP3, EMX2, ENGASE, ENPP1, EPGN, EPS8L3, EREG, ERLN, ERN2, EVA1A, EVPLL, EVX1, F13A1, F3, FABP6, FAM20A, FAM20C, FAM229A, FAM3B, FAM3D, FAP, FASLG, FAT2, FBLN7, FBN1, FBP1, FBP2, FCER1G, FCGR1A, FCGR2A, FCGR3A, FCRLA, FCRLB, FGF2, FGF7, FGFBP1, FIBIN, FLNA, FLNC, FMO1, FN1, FNDC1, FOLR2, FOSL1, FOXA1, FOXC2, FOXD1, FOXE1, FOXH1, FOXJ1, FPR1, FPR3, FREM2, FST, FSTL3, FUT6, FYB1, G0S2, GABRE, GABRP, GAL, GALNT5, GAP43, GAS1, GAS2, GAS6, GATA2, GATM, GBP1, GBP5, GBP6, GCNT4, GDA, GDF7, GDPD2, GFI1, GFPT2, GIPR, GJB1, GJB2, GJB6, GLDN, GNB4, GNLY, GOLGA6L9, GOLGA8A, GOLGA8B, GPC3, GPC6, GPR15LG, GPR176, GPR37, GPR68, GPR84, GPRC5C, GPT, GRAMD1C, GREM1, GRP, GSDMB, GSDMC, GSTA1, GSTA2, GSTM2, GXYLT2, GZMA, GZMB, GZMH, H2BC18, H2BC6, H2BC7, H3C13, H4C5, HACD1, HAND2, HAPLN3, HAS1, HAVCR1, HAVCR2, HBEGF, HCK, HCST, HEPHL1, HES2, HGF, HID1, HK3, HLA-DQA1, HLA-DQB1, HLA-DQB2, HLA-DRB1, HMGA2, HMGCS2, HNF1B, HOXA6, HOXB3, HOXB5, HOXB6, HOXB8, HOXD1, HPGD, HS3ST3A1, HS3ST3B1, HS3ST5, HS6ST3, HSD11B1, HSD17B2, HSPB6, HSPB7, HTR1D, HTRA3, HYAL1, HYPK, ICAM1, ICOS, IDO1, IFITM1, IFITM3, IFNG, IGF2BP2, IGFBP6, IGFL2, IGFL3, IGSF21, IHH, IL11, IL12RB1, IL12RB2, IL13RA2, IL15, IL15RA, IL1R2, IL20RB, IL24, IL27RA, IL2RA, IL2RG, IL32, IL36G, IL36RN, IL6, IL7R, IL9R, INHBA, INPP5J, INTS6L, INTU, IP6K3, IQCN, IRAG2, ITGA11, ITGA2, ITGA5, ITGAM, ITGB2, ITGB3, ITLN1, JMJD7-PLA2G4B, JPH2, KCNAB3, KCNC3, KCNH4, KCNIP2, KCNMB1, KIF5C, KIFC2, KIRREL1, KLC3, KLF15, KLHL3, KLK10, KLK11, KLK13, KLK14, KLK5, KLK6, KLK7, KLK8, KREMEN2, KRT1, KRT12, KRT14, KRT16, KRT17, KRT20, KRT24, KRT34, KRT4, KRT5, KRT6A, KRT6B, KRT6C, KRT75, KRT78, KRT79, KRT81, KRT9, KRTAP5-10, KRTAP5-9, KRTDAP, L1CAM, L3MBTL1, LAG3, LAIR1, LAMA3, LAMC2, LASP1NB, LCE3D, LEAP2, LEMD1, LGALS1, LGALS4, LGALS7, LGALS7B, LILRA5, LILRA6, LILRB1, LILRB2, LILRB3, LILRB4, LILRB5, LMOD1, LOX, LRFN2, LRRC15, LRRC25, LRRC39, LTBP2, LUZP2, LY6G5B, LYLDT1, LYNX1, LYPD2, LYZ, MAGEB2, MAGIX, MALL, MAMDC2, MAMLD1, MAPK10, MAPK8IP3, MARCO, MATCAP1, MEDAG, MELTF, MEOX2, MFAP3L, MFAP5, MFSD6L, MIA, MMEL1, MMP1, MMP10, MMP11, MMP3, MMP9, MN1, MNDA, MOGAT2, MRC1, MS4A4A, MS4A6A, MSH5, MSLN, MSMB, MSN, MSR1, MSRB3, MT1A, MT1E, MT1G, MT1H, MT1M, MT1X, MT2A, MUC16, MUC2, MXRA8, MYBPC1, MYEOV, MYH11, MYH7B, MYL9, MYLK, MYO15B, MYO1B, NBPF11, NCF2, NEIL1, NELL2, NEXN, NFAM1, NGF, NGFR, NHERF4, NKG7, NLRP3, NNAT, NNMT, NOD2, NOG, NOX1, NPIPB15, NR1H4, NRG1, NRP2, NSG1, NT5E, NTN1, NUAK2, NUDT11, NUPR2, NXN, OGFOD2, OGFRL1, OLFML3, ONECUT2, OR10H1, OR13A1, OR2I1, OSCAR, OSM, OSMR, OVCH2, OVGP1, OXGR1, OXTR, P2RX1, P2RY13, P4HA3, PABPC1L, PACRG, PAEP, PALM3, PAN2, PAPPA, PAQR6, PARVB, PAX8, PCP2, PCP4, PCP4L1, PCSK4, PCSK9, PDCD1LG2, PDE10A, PDE1B, PDLIM3, PDLIM4, PDPN, PDZK1IP1, PGLYRP3, PGLYRP4, PHGR1, PI15, PI3, PILRA, PILRB, PKD1L1, PKP1, PLA2G10, PLA2G2F, PLA2G4C, PLA2G4E, PLA2G6, PLAC8, PLAU, PLAUR, PLCH1, PLCH2, PLEKHH1, PLIN5, PLN, PLPP4, PLPP7, PMEPA1, PNCK, PNPLA7, PODNL1, POLR3G, POSTN, POU2AF3, POU5F1, PPBP, PPFIBP2, PPM1N, PPP1R14C, PPP1R14D, PPP1R1B, PPP1R3C, PPP1R9A, PPP2R2C, PRF1, PRICKLE1, PRNP, PRR16, PRR36, PRRX1, PRSS21, PSCA, PSMB9, PTGS1, PTHLH, PTPRR, PTX3, PVALB, PXDN, RAB31, RADX, RAET1L, RALGPS1, RAMP1, RAPSN, RASL10A, RBBP8NL, RBP1, REEP2, REG4, RFLNA, RGL3, RGMA, RGS11, RGS20, RGS4, RHBG, RHCG, RHEX, RHOD, RHPN1, RNASE2, RNASE6, RNASE7, RNF128, RNF186, RNF224, ROR2, RPRM, RRAD, RSKR, RSPO3, S100A10, S100A12, S100A16, S100A2, S100A7, S100A7A, S100A8, S100A9, SAA1, SAA2, SAA2-SAA4, SACK1A, SAMD9, SARM1, SAXO5, SBSN, SCAMP5, SCEL, SCGB2A1, SCGB3A1, SCIN, SCN1B, SCN5A, SDR16C5, SDR9C7, SECTM1, SELPLG, SEMA3A, SERPINA1, SERPINB1, SERPINB13, SERPINB2, SERPINB3, SERPINB4, SERPINB7, SERPING1, SFN, SFTPA2, SGCA, SGK2, SH2D5, SH3RF2, SHH, SHISAL1, SHROOM1, SIDT1, SIGLEC1, SIGLEC10, SIGLEC12, SIGLEC15, SIGLEC7, SIGLEC9, SIRPA, SLA2, SLAMF8, SLAMF9, SLC10A6, SLC16A1, SLC16A2, SLC16A8, SLC22A3, SLC23A2, SLC23A3, SLC25A27, SLC25A34, SLC26A1, SLC38A4, SLC38A5, SLC39A2, SLC4A4, SLC51A, SLC5A7, SLC6A14, SLC7A7, SLC9B2, SLCO4C1, SLITRK6, SMAD6, SMAD9, SMPD3, SNTG1, SNX22, SORCS2, SOSTDC1, SOWAHA, SOX9, SPAG17, SPHK1, SPI1, SPIB, SPINK1, SPINK4, SPINK6, SPINK8, SPIRE2, SPMIP8, SPOCD1, SPOCK3, SPRR1B, SPRR2A, SPRR2B, SPRR2D, SPRR2E, SPRR2F, SPRR2G, SPRR4, SPTBN5, SRCIN1, SRGN, SRMS, SRPK3, SRPX, SRRM5, SSC4D, SST, ST3GAL5, ST6GALNAC5, STAC, STAG3, STEAP1B, STEAP4, STK32A, SUGCT, SULF1, SULF2, SULT1A1, SULT1A2, SULT1E1, SULT2B1, SYNC, SYNDIG1, SYNM, SYNPO2, SYT12, SYT8, SYTL5, TAC3, TAGLN, TAP1, TAS2R5, TBC1D3L, TBX2, TBX3, TBX4, TEAD4, TEKT5, TENM2, TENM3, TENT5B, TESC, TFF1, TFF2, TFF3, TFPI2, TGFB2, TGFB3, TGFBI, TGM1, TGM2, TH, THBS4, TIMP2, TIPE3, TLL1, TLR1, TLR6, TLR8, TM4SF19, TMC7, TMEM150B, TMEM178A, TMEM45A, TMEM74B, TMPRSS11D, TMPRSS2, TNC, TNF, TNFAIP6, TNFRSF11B, TNFSF13B, TNFSF15, TNNI2, TNNT1, TNNT3, TOX2, TOX3, TPM2, TREM1, TREM2, TRIM31, TRPS1, TRPV2, TSGA10, TSHZ3, TSNAXIP1, TSPAN8, TSPOAP1, TTC21A, TTC6, TTLL3, TTR, TUBB2A, TUBB6, TWIST2, TXK, TYMP, TYROBP, UBAP1L, UBD, UGT1A1, UGT2B15, UGT2B7, UNC5CL, UPK3A, VASH2, VCAM1, VEGFC, VIM, VIPR1, VMO1, VN1R1, VNN1, VSIG2, VSIG4, VSNL1, VSTM2L, VWA5B1, WARS1, WFDC12, WFDC5, WNT11, WNT6, WSCD2, XDH, YJEFN3, ZBED2, ZMAT1, ZNF114, ZNF223, ZNF334, ZNF432, ZNF439, ZNF44, ZNF440, ZNF443, ZNF469, ZNF471, ZNF486, ZNF493, ZNF547, ZNF552, ZNF626, ZNF66, ZNF662, ZNF682, ZNF683, ZNF737, ZNF763, ZNF774, ZNF799, ZNF823, ZNF888, ZNF90, ZSCAN4
Column: 13167_2021_259_MOESM4_ESM.xlsx-Annotation-Supplemental_Table_3_1058_differentially_expressed_genes_DGEs_and_annotation_information
Caption: the previously established criteria for DEGs, we obtained data on 1058 DEGs (Supplementary Table **3**)  (XLSX 133 kb)

Genes (1043): A1BG, AADAC, ABCA10, ABCA12, ABCA5, ABCA6, ABCA9, ABCC3, ABLIM2, ACER2, ACOXL, ACP7, ACRBP, ACSBG1, ACSM3, ACSM6, ACTC1, ACTG2, ACTN1, ADAM19, ADAMDEC1, ADAMTS12, ADAMTS15, ADAMTS2, ADAMTSL4, ADCY7, ADH1C, ADH6, ADHFE1, ADORA1, ADRB1, AGAP4, AHNAK2, AIF1, AIFM3, ALDH1L2, ALOX5, ALOX5AP, AMACR, AMT, AMTN, AMY2B, ANKK1, ANKRD1, ANKRD29, ANPEP, ANXA1, ANXA10, ANXA2, ANXA3, AOAH, AOC2, APCDD1L, APOA2, APOBEC3A, APOE, AQP7, AQP9, AREG, ARFGEF3, ARHGAP22, ARHGAP6, ARL14, ARSI, ARSJ, ASB16, ASPG, ATF7-NPFF, ATF7IP2, ATOH8, ATP10A, ATP1A4, ATP2A1, ATP2C2, AVIL, AXL, AZGP1, B3GALT5, BAG2, BARX2, BATF2, BATF3, BCAS1, BCAT1, BCHE, BGLAP, BHMT, BICDL2, BMAL2, BNC1, BNIPL, BOC, BPIFB1, BTBD16, BTNL9, C19orf18, C1QA, C1QB, C1QC, C1R, C2orf72, C3AR1, C4A, C4B, C5orf46, C5orf63, C8orf88, CA4, CACNA1D, CACNA1I, CACNA2D1, CALB1, CALB2, CALD1, CALHM5, CALHM6, CALML5, CAPN8, CAPN9, CASP14, CASQ1, CASQ2, CATSPER2, CATSPERB, CAV1, CAV2, CAVIN1, CAVIN3, CCDC17, CCDC183, CCDC188, CCDC198, CCDC60, CCDC80, CCL13, CCL15, CCL18, CCL20, CCL23, CCL24, CCL26, CCL3, CCL3L3, CCL4, CCL4L2, CCL5, CCL7, CCL8, CCN4, CCN5, CCNA1, CCNL2, CCR2, CCR5, CCSER1, CD109, CD14, CD163, CD1A, CD209, CD248, CD274, CD300C, CD300E, CD300LF, CD38, CD44, CD70, CD86, CD8A, CD8B, CDA, CDH2, CDH23, CDH26, CDH3, CDK3, CDK6, CEACAM19, CEACAM4, CECR2, CES1, CFAP251, CFAP44, CGB5, CHAD, CHI3L1, CHI3L2, CHP2, CHRD, CHRDL2, CHST11, CHST15, CHSY3, CILP, CLEC4A, CLEC4E, CLEC4G, CLEC5A, CLIC4, CLMP, CMKLR1, CMKLR2, CMYA5, CNFN, CNN1, CNTD1, CNTN1, COL10A1, COL11A1, COL17A1, COL23A1, COL5A1, COL5A2, COL5A3, COL6A1, COL6A2, COL6A3, COL8A2, COLEC12, COLQ, COMP, CORO6, CPA4, CPAMD8, CPED1, CPT1B, CPXM1, CRACR2B, CRISP3, CRTAC1, CRYGS, CSAD, CSDC2, CSF1, CSF1R, CSF2, CSF3, CSPG4, CTHRC1, CTSC, CTSE, CTSV, CUZD1, CXCL1, CXCL10, CXCL11, CXCL5, CXCL6, CXCL9, CXCR2, CYBB, CYP2C18, CYP2C8, CYP2C9, CYP2D6, CYP2J2, CYP3A5, CYP4B1, CYP4F12, CYP4F8, DAB1, DCBLD2, DDX47, DEFB126, DEGS2, DES, DHRS2, DHRS9, DIRAS2, DKK4, DNAH1, DNAJB13, DNAJB5, DNASE1L2, DOK2, DPEP1, DPP4, DPT, DPYD, DRD1, DSC2, DSC3, DSE, DSG1, DSG3, DSP, DUSP2, DUSP7, EBLN2, ECM1, EFCAB13, EFEMP1, EGFL8, EGFR, EHD2, EIF5A2, ELF5, ELOVL4, EML6, EMP3, EMX2, ENGASE, ENPP1, EPGN, EPS8L3, EREG, ERLN, ERN2, EVA1A, EVPLL, EVX1, F13A1, F3, FABP6, FAM20A, FAM20C, FAM229A, FAM3B, FAM3D, FAP, FASLG, FAT2, FBLN7, FBN1, FBP1, FBP2, FCER1G, FCGR1A, FCGR2A, FCGR3A, FCRLA, FCRLB, FGF2, FGF7, FGFBP1, FIBIN, FLNA, FLNC, FMO1, FN1, FNDC1, FOLR2, FOSL1, FOXA1, FOXC2, FOXD1, FOXE1, FOXH1, FOXJ1, FPR1, FPR3, FREM2, FST, FSTL3, FUT6, FYB1, G0S2, GABRE, GABRP, GAL, GALNT5, GAP43, GAS1, GAS2, GAS6, GATA2, GATM, GBP1, GBP5, GBP6, GCNT4, GDA, GDF7, GDPD2, GFI1, GFPT2, GIPR, GJB1, GJB2, GJB6, GLDN, GNB4, GNLY, GOLGA6L9, GOLGA8A, GOLGA8B, GPC3, GPC6, GPR15LG, GPR176, GPR37, GPR68, GPR84, GPRC5C, GPT, GRAMD1C, GREM1, GRP, GSDMB, GSDMC, GSTA1, GSTA2, GSTM2, GXYLT2, GZMA, GZMB, GZMH, H2BC18, H2BC6, H2BC7, H3C13, H4C5, HACD1, HAND2, HAPLN3, HAS1, HAVCR1, HAVCR2, HBEGF, HCK, HCST, HEPHL1, HES2, HGF, HID1, HK3, HLA-DQA1, HLA-DQB1, HLA-DQB2, HLA-DRB1, HMGA2, HMGCS2, HNF1B, HOXA6, HOXB3, HOXB5, HOXB6, HOXB8, HOXD1, HPGD, HS3ST3A1, HS3ST3B1, HS3ST5, HS6ST3, HSD11B1, HSD17B2, HSPB6, HSPB7, HTR1D, HTRA3, HYAL1, HYPK, ICAM1, ICOS, IDO1, IFITM1, IFITM3, IFNG, IGF2BP2, IGFBP6, IGFL2, IGFL3, IGSF21, IHH, IL11, IL12RB1, IL12RB2, IL13RA2, IL15, IL15RA, IL1R2, IL20RB, IL24, IL27RA, IL2RA, IL2RG, IL32, IL36G, IL36RN, IL6, IL7R, IL9R, INHBA, INPP5J, INTS6L, INTU, IP6K3, IQCN, IRAG2, ITGA11, ITGA2, ITGA5, ITGAM, ITGB2, ITGB3, ITLN1, JMJD7-PLA2G4B, JPH2, KCNAB3, KCNC3, KCNH4, KCNIP2, KCNMB1, KIF5C, KIFC2, KIRREL1, KLC3, KLF15, KLHL3, KLK10, KLK11, KLK13, KLK14, KLK5, KLK6, KLK7, KLK8, KREMEN2, KRT1, KRT12, KRT14, KRT16, KRT17, KRT20, KRT24, KRT34, KRT4, KRT5, KRT6A, KRT6B, KRT6C, KRT75, KRT78, KRT79, KRT81, KRT9, KRTAP5-10, KRTAP5-9, KRTDAP, L1CAM, L3MBTL1, LAG3, LAIR1, LAMA3, LAMC2, LASP1NB, LCE3D, LEAP2, LEMD1, LGALS1, LGALS4, LGALS7, LGALS7B, LILRA5, LILRA6, LILRB1, LILRB2, LILRB3, LILRB4, LILRB5, LMOD1, LOX, LRFN2, LRRC15, LRRC25, LRRC39, LTBP2, LUZP2, LY6G5B, LYLDT1, LYNX1, LYPD2, LYZ, MAGEB2, MAGIX, MALL, MAMDC2, MAMLD1, MAPK10, MAPK8IP3, MARCO, MATCAP1, MEDAG, MELTF, MEOX2, MFAP3L, MFAP5, MFSD6L, MIA, MMEL1, MMP1, MMP10, MMP11, MMP3, MMP9, MN1, MNDA, MOGAT2, MRC1, MS4A4A, MS4A6A, MSH5, MSLN, MSMB, MSN, MSR1, MSRB3, MT1A, MT1E, MT1G, MT1H, MT1M, MT1X, MT2A, MUC16, MUC2, MXRA8, MYBPC1, MYEOV, MYH11, MYH7B, MYL9, MYLK, MYO15B, MYO1B, NBPF11, NCF2, NEIL1, NELL2, NEXN, NFAM1, NGF, NGFR, NHERF4, NKG7, NLRP3, NNAT, NNMT, NOD2, NOG, NOX1, NPIPB15, NR1H4, NRG1, NRP2, NSG1, NT5E, NTN1, NUAK2, NUDT11, NUPR2, NXN, OGFOD2, OGFRL1, OLFML3, ONECUT2, OR10H1, OR13A1, OR2I1, OSCAR, OSM, OSMR, OVCH2, OVGP1, OXGR1, OXTR, P2RX1, P2RY13, P4HA3, PABPC1L, PACRG, PAEP, PALM3, PAN2, PAPPA, PAQR6, PARVB, PAX8, PCP2, PCP4, PCP4L1, PCSK4, PCSK9, PDCD1LG2, PDE10A, PDE1B, PDLIM3, PDLIM4, PDPN, PDZK1IP1, PGLYRP3, PGLYRP4, PHGR1, PI15, PI3, PILRA, PILRB, PKD1L1, PKP1, PLA2G10, PLA2G2F, PLA2G4C, PLA2G4E, PLA2G6, PLAC8, PLAU, PLAUR, PLCH1, PLCH2, PLEKHH1, PLIN5, PLN, PLPP4, PLPP7, PMEPA1, PNCK, PNPLA7, PODNL1, POLR3G, POSTN, POU2AF3, POU5F1, PPBP, PPFIBP2, PPM1N, PPP1R14C, PPP1R14D, PPP1R1B, PPP1R3C, PPP1R9A, PPP2R2C, PRF1, PRICKLE1, PRNP, PRR16, PRR36, PRRX1, PRSS21, PSCA, PSMB9, PTGS1, PTHLH, PTPRR, PTX3, PVALB, PXDN, RAB31, RADX, RAET1L, RALGPS1, RAMP1, RAPSN, RASL10A, RBBP8NL, RBP1, REEP2, REG4, RFLNA, RGL3, RGMA, RGS11, RGS20, RGS4, RHBG, RHCG, RHEX, RHOD, RHPN1, RNASE2, RNASE6, RNASE7, RNF128, RNF186, RNF224, ROR2, RPRM, RRAD, RSKR, RSPO3, S100A10, S100A12, S100A16, S100A2, S100A7, S100A7A, S100A8, S100A9, SAA1, SAA2-SAA4, SACK1A, SAMD9, SARM1, SAXO5, SBSN, SCAMP5, SCEL, SCGB2A1, SCGB3A1, SCIN, SCN1B, SCN5A, SDR16C5, SDR9C7, SECTM1, SELPLG, SEMA3A, SERPINA1, SERPINB1, SERPINB13, SERPINB2, SERPINB3, SERPINB4, SERPINB7, SERPING1, SFN, SFTPA2, SGCA, SGK2, SH2D5, SH3RF2, SHH, SHISAL1, SHROOM1, SIDT1, SIGLEC1, SIGLEC10, SIGLEC12, SIGLEC15, SIGLEC7, SIGLEC9, SIRPA, SLA2, SLAMF8, SLAMF9, SLC10A6, SLC16A1, SLC16A2, SLC16A8, SLC22A3, SLC23A2, SLC23A3, SLC25A27, SLC25A34, SLC26A1, SLC38A4, SLC38A5, SLC39A2, SLC4A4, SLC51A, SLC5A7, SLC6A14, SLC7A7, SLC9B2, SLCO4C1, SLITRK6, SMAD6, SMAD9, SMPD3, SNTG1, SNX22, SORCS2, SOSTDC1, SOWAHA, SOX9, SPAG17, SPHK1, SPI1, SPIB, SPINK1, SPINK4, SPINK6, SPINK8, SPIRE2, SPMIP8, SPOCD1, SPOCK3, SPRR1B, SPRR2A, SPRR2B, SPRR2D, SPRR2E, SPRR2F, SPRR2G, SPRR4, SPTBN5, SRCIN1, SRGN, SRMS, SRPK3, SRPX, SRRM5, SSC4D, SST, ST3GAL5, ST6GALNAC5, STAC, STAG3, STEAP1B, STEAP4, STK32A, SUGCT, SULF1, SULF2, SULT1A1, SULT1A2, SULT1E1, SULT2B1, SYNC, SYNDIG1, SYNM, SYNPO2, SYT12, SYT8, SYTL5, TAC3, TAGLN, TAP1, TAS2R5, TBC1D3L, TBX2, TBX3, TBX4, TEAD4, TEKT5, TENM2, TENM3, TENT5B, TESC, TFF1, TFF2, TFF3, TFPI2, TGFB2, TGFB3, TGFBI, TGM1, TGM2, TH, THBS4, TIMP2, TIPE3, TLL1, TLR1, TLR6, TLR8, TM4SF19, TMC7, TMEM150B, TMEM178A, TMEM45A, TMEM74B, TMPRSS11D, TMPRSS2, TNC, TNF, TNFAIP6, TNFRSF11B, TNFSF13B, TNFSF15, TNNI2, TNNT1, TNNT3, TOX2, TOX3, TPM2, TREM1, TREM2, TRIM31, TRPS1, TRPV2, TSGA10, TSHZ3, TSNAXIP1, TSPAN8, TSPOAP1, TTC21A, TTC6, TTLL3, TTR, TUBB2A, TUBB6, TWIST2, TXK, TYMP, TYROBP, UBAP1L, UBD, UGT1A1, UGT2B15, UGT2B7, UNC5CL, UPK3A, VASH2, VCAM1, VEGFC, VIM, VIPR1, VMO1, VN1R1, VNN1, VSIG2, VSIG4, VSNL1, VSTM2L, VWA5B1, WARS1, WFDC12, WFDC5, WNT11, WNT6, WSCD2, XDH, YJEFN3, ZBED2, ZMAT1, ZNF114, ZNF223, ZNF334, ZNF432, ZNF439, ZNF44, ZNF440, ZNF443, ZNF469, ZNF471, ZNF486, ZNF493, ZNF547, ZNF552, ZNF626, ZNF66, ZNF662, ZNF682, ZNF683, ZNF737, ZNF763, ZNF774, ZNF799, ZNF823, ZNF888, ZNF90, ZSCAN4
Column: 13167_2021_259_MOESM4_ESM.xlsx-Annotation-Unnamed_5
Caption: the previously established criteria for DEGs, we obtained data on 1058 DEGs (Supplementary Table **3**)  (XLSX 133 kb)

Paper: PMC8648947
